Source: Rummagene, which extracts columns of genes from supplementary tables. Genes are given as human symbols even where the study used another organism, and not in the table's order.

Genes (8): C9, C6, C2, C5, C7, C4A, C3, C12orf57
Column: materials-13-04177.nxml--Unnamed_2
Caption: including 12 functional indices, which form three levels of the top-to-bottom. As shown in **Table 8**  Evaluation basis of function coefficientsC1C2C3C4C5C6C7C8C9C10C11C12/

Paper: PMC7560330
